Paper: PMC10104878 (part 63 of 99)
Source: Rummagene, which extracts columns of genes from supplementary tables. Genes are given as human symbols even where the study used another organism, and not in the table's order.

Column: 41419_2023_5788_MOESM3_ESM.txt--Unnamed_357
Caption: on five independent GBM expression datasets for all the human TFs [33] (Supplementary Table **S2**)  Supplementary Table S2
Genes (344): AHCYL2 CDK2 TLDC2 NKX2-5 ZBTB10 RAD52 SYN1 IP6K1 KRT33B KRT85 RNF5 MATCAP2 GPRASP1 KCNN1 PRKD2 ASIC2 GARIN4 PLA2G15 PTCH1 MCM4 SPMIP3 ZBTB17 CASP8 KLK12 DPP10 MIXL1 ASF1A GSTA3 IKZF1 KMT5B IL12A FCN1 LY9 EML5 RASA3 CIRBP FGFR4 CAMSAP3 SLC6A4 CFAP263 METTL22 BRAP G6PC3 FSCB PTTG2 SETD1A INPP5D ARHGEF1 SAXO6 S100A8 MVB12B SOS2 CDCA8 DCTPP1 SRC PTPN5 PAK5 EXOSC9 UPK1A GFI1 USP1 HPN DUSP9 ACY3 PSMD13 CPSF1 KHDC1 COMMD2 HTR7 TAMALIN ZIC1 TRMT61A WIZ RABGGTB LRRC42 CD151 ZNF692 ADRB3 ZC4H2 WDR46 MELK PCSK4 PRELP TEX35 PAPOLB GPR68 SYCP1 NUP88 ORMDL3 TRIM3 NAPSA RGS9BP DCTD RPL15 ZP2 RIMS2 ABCB6 SLC22A6 ZNF221 TNK1 ATP2A2 KANSL3 PRDM11 MYOG RAB3GAP1 KIF17 RCC2 KCNJ11 SOAT1 CRISP3 BPIFA2 OGT KLK11 TSHZ1 PTPN22 ONECUT2 SMIM11 RNH1 CCL21 C3orf18 CHUK NAV3 PAWR F2RL3 APOBR GNPTAB KLK13 WNT3 TPP1 PLA2G1B MOS IL18BP HCRTR1 GJB3 CRYBB3 ADISSP CAMK2A ANO3 KLHL1 ZNF467 MAZ UBE2I RNF7 GALNT13 TFE3 ADPRHL1 PCGF1 CRTAC1 CIB4 LY86 MFSD12 TOE1 CRTC1 NFKBIZ ZNF24 TSEN54 UBXN11 TRA SACK1B PNMA2 CD40LG PML KREMEN2 DSCAML1 LIM2 DNAJC24 SLC22A1 SOX13 DECR1 KCNQ1 LYZ VGF ABCA4 AVPR2 CABP4 WBP11 ZC3H7B ENTR1 GLYR1 MAB21L4 SLC22A4 CCL17 ATP1B1 GTPBP1 DUT PHF7 TBC1D4 TAAR2 C2 CCDC97 RBM42 MYCL PAK2 CACFD1 RNF148 ZNF607 MTHFR DLGAP3 SMOC1 MIB1 IGSF22 STMP1 MST1R ADRA1A RASGRP2 MCU KRTAP4-4 SPATA32 CRCT1 ANGPTL6 OR12D2 SFTPC CACNA2D4 GRM1 NLRC4 EFCAB14 OTUD5 IL1B PSKH2 MEA1 IKBKB SOX8 CEACAM1 MICB SOX15 NSUN2 FGF6 GOLM1 REEP4 SKAP1 SLF1 EIF4E2 DGCR6L NUP62 AGTRAP GDF3 CAPG ZNF425 BDKRB1 RUNX2 USH1G MAPK15 CEP78 RBM11 ATXN7L1 HOXB1 ALOXE3 DBF4B KMT2A STAT2 TMEM97 ZBED5 CDC14A NR6A1 SEC22C VGLL3 PREPL GABRQ SLC39A13 SPEF1 TMEM214 VWDE SLC1A5 ERCC2 ATXN7 TRIM47 AGK SGCB CDIP1 MYOM1 PDE7B TAF4 LRPAP1 ASTE1 JRK USP2 ZFR2 MN1 ZNF823 RAB34 CSF2 USO1 HMCN1 GPR3 GALR3 PSG9 MNAT1 TAPBP PDGFRA CASQ1 CHRNA4 RHBG DENND3 MLN BPIFB6 TXNRD2 MS4A1 ANKRD50 RPS2 FGFR1 TIAL1 ATP13A3 FAM171A1 TSSK3 CPN1 LRRC43 LRRC20 ALDH3B1 RBMS2 UROD NOL8 SNRPD2 ATP4A ZNF521 DOCK8 SART3 PCARE RNF125 PANK2 ETV2 DNAH3 ATAD2 FSTL5 MRPL9 BPY2 HOXA6 NECAB3 TLR2 FZD9 FAM184A MERTK TUBA8 IFNW1 PRTFDC1 CD79A LSMEM2 SAG ACOX3 FBXO11 DSTYK IFNA16 ZFP91 PDE6G IGSF8

Column: 41419_2023_5788_MOESM3_ESM.txt--Unnamed_358
Caption: on five independent GBM expression datasets for all the human TFs [33] (Supplementary Table **S2**)  Supplementary Table S2
Genes (338): KLK2 ZNF502 GFRA2 COL6A1 UNC119 ADH7 LSM5 ACSF2 DIRAS3 TBC1D12 KIAA1586 MPL PGC GFOD1 TUBAL3 UBXN11 PLA2G12B OTUD7A OR10H3 KANK2 CNIH2 MIP NFKBIZ LRP2 FAM222B USP7 KARS1 RSPH6A GPBP1 ARB2A SPACA1 PIGF SFI1 SIRPB1 GTSF1L SAG CASKIN1 RAB40A CBS SUMO3 SP3 TTBK2 ARHGEF9 LMF2 NHLRC2 THEMIS2 ICAM4 CNGA1 POLR1B SNRPA1 GPS1 USP34 TBX10 SUMO2 COL1A1 ZFP14 SRSF11 TMPRSS5 SNAPC2 B4GALT2 HIF3A GATA2 SOX2 KRT36 ST3GAL2 HPN DYRK1B PIGK GLRX DUOX1 CDC25B ATP13A4 SLC39A2 TMEM139 USP1 RAB38 TULP1 HPCAL1 COXFA4L3 CELSR1 NR6A1 CD300LB C19orf33 MTNR1B BORA PLEK2 MAPKAPK2 LRIG2 HS2ST1 MEN1 RNF186 XPNPEP2 PAX3 BCR AVPR1A GPR173 PAGE1 CDHR5 RILP TIGIT KLHL22 RELCH ANKRD60 SGCG PAXBP1 SNORC SUN3 CSNK1D KLK1 DOCK8 LYN ATP10A CHRNA4 PDZK1IP1 KCNN4 ROS1 POMGNT1 TRMT1 PDP1 ALPP FBXL8 SOCS4 ZBTB7B GK2 SNAP91 RARG CCDC14 XKR3 TFEC ZAR1 FGB MBD3L1 GATA1 SNX15 RAPGEFL1 MEX3A XKR8 SLC16A8 MAN2A2 ZNF536 NPY CD37 FLT3 C10orf95 FSCB CYTH4 MDH1 LYPD3 PNPLA5 RNPEPL1 AFF2 NR0B1 PRDM12 PRRX2 ABCG1 ZNF248 HLA-DOA RAD17 TXNDC2 INA IL13 SBNO2 C1QL1 NACC1 LRCH2 CCDC69 VRTN TTC27 CD5 NASP SUN5 C1orf210 CDH20 RSPO3 TGIF1 SPATA25 NTRK3 PACSIN1 SOD2 ZNF653 HMGN1 ZNF18 PAPPA2 TSBP1 TSPO2 EFS MUSK RRBP1 MAF UPK1B ZNF253 RERE IGFN1 PTGES DHODH ZNF808 PSG3 LHCGR NSUN6 FSTL4 NOL7 TSR3 TIMP1 BCL2A1 CACNA1F BPGM KCNS2 HCFC1R1 KMT2A MAST2 RGS12 SYP LUC7L NR1I2 RNF135 ZFX ATOSB WARS1 TACC2 SULT2A1 PPP2CB MUC5B CSN2 CNOT6 ADPGK ACADM NOL4L SOX18 CAMKMT ZC3H13 KIAA0408 ING2 TRIAP1 FASTKD1 VPS13D NOP16 SRD5A1 RFC1 OR3A1 IMPG2 GPR27 TAS2R13 GNS DR1 GABPB1 CIC CYP4A11 DNAI1 CDR2L CSTA ZNFX1 COL11A2 SMAD5 FGL1 POMGNT2 HOXD9 DSCAM PAK3 CA12 CD4 OR12D2 RAB3A MAST1 MARK2 CXCL1 TAL1 CCN5 GAPDHS HIC2 GRID2 ADAMTSL4 SLC28A3 STRN4 SEMA3D VAMP8 C5AR1 LIN37 CCL11 STAB2 DPT SCN5A FAM194C IRAK4 RIMS2 MOSPD3 LMTK2 NUDT11 PHKG2 GPR31 SRGAP3 CYP3A43 OR12D3 BHMT HTR3C TSPOAP1 PIWIL2 TAOK2 TBP SYNM MUC5AC TM2D2 KIR2DS4 SCGN SPTBN4 CDC73 APOL4 ZNF587 GPR15LG GUCY2D INTS1 DAZAP1 RPLP2 TRIM67 COA4 MAP3K1 KRT34 SOCS5 ZNF34 IMP4 WIPI1 NFIB INPP5J MSANTD2 PITX1 RRP1B ISYNA1 QRICH2 STAT2 COIL HMGB1 ELAVL1 PTGER3 ITGA7 PRKACG GFI1 PARP16 ACRV1 DPP4

Column: 41419_2023_5788_MOESM3_ESM.txt--Unnamed_359
Caption: on five independent GBM expression datasets for all the human TFs [33] (Supplementary Table **S2**)  Supplementary Table S2
Genes (342): CD22 CPA1 TYROBP NLGN2 CH25H NBPF3 KRT4 SPAST PRG2 SMC4 AANAT LGR5 TOX KIF25 PPP6R3 TOLLIP REX1BD DNAI2 NBN ADAD2 MSH6 ZCCHC12 SUGP1 PCDH11X PTGER3 CYSLTR2 SHC1 TNFRSF10A PDE10A EEF1AKMT3 SCAPER FLT4 ART3 MAGEA10 DDX31 SERP2 TBX4 RASGRP3 GFOD2 ULK4 SNAP23 MIER3 CYTIP CCDC17 FUT6 SLC22A7 MAGEE1 GH2 STXBP3 FZR1 PEX16 REEP6 PRKCE LILRA1 FCGRT PRICKLE3 DPF1 EDDM3B KRT35 HOXD13 SDF4 DNHD1 CDK2 P2RX2 PIANP SF3B1 GSTT4 ALOX5 IFNW1 HEATR1 CETN2 TPD52L2 PPIA VWA7 DNAJC27 KLK1 CCNJ ATL1 KLRB1 ARK2C FGF18 LRP4 NKX1-1 RILP RPL8 ZC3H7B MSL1 MR1 IQCF1 CIMAP1B ERC2 RPA4 INPP5J CAPG IL15 DEFB129 HCN2 RCCD1 SLC25A38 RPRD1A STX11 USP38 MYADM PIGO KCNAB2 RORC CEBPE RNH1 PIGQ SNTB2 BSN GRIA2 RFC5 HTR3A C20orf141 CDV3 ANGPTL6 CRIP2 SNRPB RNF122 STRN ZNF253 NOBOX UTP15 EFNA4 NSD2 CEP20 DRC8 FAM222B ESRRB SP100 SUN2 MAPK8IP1 STC1 DRC4 SPIN1 FAAH2 AVP RBBP6 INTS2 DNAJC24 PFKFB4 FASTKD2 SLC27A2 A4GALT ACOX1 UNC13A KNCN KIF3C ZNF704 POM121L2 GIMAP2 PTPN22 ST6GALNAC5 PLEKHO2 IPO13 TEK OR12D3 CNP SLC44A2 SCN8A HCCS METAP2 HNRNPA1 STK33 OR1D2 ZNF221 MASTL LYZL4 KCNQ1 GLP1R SIGLEC7 ADH1C HSD17B1 ALDH3B2 KRABD4 PRDM14 B3GNT3 TRAM2 SERPINC1 GRK1 BLK KCTD2 ADAM9 TAS2R4 PALB2 UBE3A FAM221B ZNF45 KAT5 KLHL17 DCK LAIR1 KRT9 FBXL18 LRP10 PPDPF SCAF4 CLEC7A FGF6 DMRTB1 NPY1R LRRC1 LAMB4 GUCA2A ZSCAN32 SPPL2A METTL16 OMP DSEL CD14 RPS23 NKX3-1 MRFAP1 DCLK2 ACY1 COL13A1 E2F2 WDR1 RETNLB SAG SLC5A2 LRTM1 DRC11 EXOC3L4 SLC50A1 PAK5 EDA MAU2 SATB1 ZNF536 SRPX KCNH4 ANXA3 DPYSL4 TET3 FGF3 TLDC2 CEACAM1 ST14 DCLK1 STRA6 ENO2 DNAJB12 NEK11 MVB12A SERPINA12 MUL1 EPM2AIP1 NRL DHX34 ZNF175 EPO NDST4 XRCC4 CYLC2 CDH15 GTPBP1 KLK5 VAPB BSND SLA2 CTPS2 RBM12B PSCA MUC5AC MYB NAP1L4 RTP3 GPR6 PTPRCAP CFDP1 CRTC1 UCN3 LYPD6B TIA1 FADD CRYBB3 GAST SELENON STEAP3 VANGL2 TMEM129 KRT83 BMI1 EML2 CHRNA4 DHRS3 IRGC HAUS8 MRPL2 SNTG2 SUPT7L SHKBP1 GIMAP4 KIAA0513 SCD KDM2B RUSF1 TACR2 INSR GCKR CASP1 GABRB2 HDIP1 NPHS2 ALDOB CYP4B1 TAS2R1 GPR15 GPR50 CYB561D2 MPO ZDHHC24 DNAJC12 TMEM151B NFATC4 HRC YBX3 SPATA32 CRYBA2 TJP3 CIITA ZNF672 C7orf33 RBM28 SEPHS1 GOLGA6A TNFAIP3 FBXO38 MMP11 RFC1 CREB3L2 MYOF RASGRF1 RB1 TMEM234 TECTA ZSCAN21 CWF19L1 CD6 ECSIT

Column: 41419_2023_5788_MOESM3_ESM.txt--Unnamed_360
Caption: on five independent GBM expression datasets for all the human TFs [33] (Supplementary Table **S2**)  Supplementary Table S2
Genes (344): C17orf100 ZNF264 FGF5 SPPL2B G6PC3 GRID2 CNTFR GLRA1 MYO16 CD40LG TNNI3K APBB1 ARRDC2 PURG BYSL GTPBP1 POFUT2 AGFG2 TXNDC2 CRAT INO80D EXOSC5 LHX5 SRR RTKN SENP7 MMP26 CAPS VAMP2 PHF8 KRT81 RPF1 PRM2 SCN10A TRIM37 CD200R1 PAX3 YES1 PITX3 RGS12 FASN AAMP SGSM3 SMARCE1 TGIF1 ACAD8 SPAG9 FGF8 CSN3 PLEKHG5 ZMIZ1 DHRS3 PREX2 PADI1 STAU1 ABCC2 FYTTD1 OR2F2 ICOSLG KXD1 FNDC8 ZNF75A TMEM88 ADRA1D UBE2D3 OXT SPMAP1 ASL SCARB2 SLC25A20 DNAJC12 SCNN1A CSDE1 KIAA0232 EFNA2 SSBP1 TSPO MTHFD1L CLEC2D INPP5J TMEM151B ATXN10 IVD ITPRID2 COPS9 PHOSPHO2 CXCR4 ANKRD60 PDX1 PTCRA ESRRB RPS20 NAP1L5 PPARD PEX10 IRF4 HNRNPH3 PTGES3 TCF21 MYH6 PGLYRP4 NPY5R RPL13 ZNF668 MAGEB2 ZFP42 LARP6 MYBPC3 GTF2B MYO7B LMTK3 DLGAP2 SQSTM1 LRTM1 SPATA16 RASGRP2 BET1 PATE1 ZFP2 OR10H2 MAP9 CALD1 DST PGC CAMSAP3 BORCS6 KRT13 NPPB PNLIPRP2 RDH11 COQ4 RCHY1 CD207 IL26 UMOD RBM8A REXO1 PDXK TEAD2 CD101 PNPLA2 GDF5 ENAH MAPK8IP3 PICALM LUM EFTUD2 GPHN CHAD KLHDC3 PPP3CB THADA NOX1 REXO4 GIPR METTL23 KDM5B SCN1B KNG1 SERPINA4 ZNF607 LOXL3 NUP88 COQ10A JADE3 COL27A1 FAM3D EHD2 TBL1Y LAPTM4A ARID1A KRT37 TSC2 LRCH3 COL4A4 PSCA OLIG2 ACTG1 DAND5 TNK1 PTH1R RAPGEF6 LONP1 LPAR3 ARHGEF15 PSKH1 SMAD6 TFAP2C SPIN3 FBXO8 S100PBP CD209 SLC6A2 SVIL POGLUT2 WRNIP1 SPATC1 IQGAP1 RASL11A PPP1R26 SEMA3D TFR2 DND1 SEC22B DLG5 TFF1 C2orf42 MPV17L GARIN4 B9D1 INTS14 FNDC3B CNIH4 CNR2 ZNF414 RRAS CD22 SCN3A CFAP157 KLRD1 CD7 C5orf46 GATA3 RHO MIXL1 AFF2 MS4A12 OR6A2 GPR63 SMPD3 ALOX5AP B3GNT6 R3HDML NUDT16L1 FOLR3 IGSF9B TMEM184A SLC25A28 TCF4 ZBP1 EIF5B SERPINH1 PHACTR3 CACNA1S ACTB CROCC TPD52L3 FCGRT CDK15 SLC2A10 PTGER4 UTP15 PPP1R3E RIPPLY2 HMGA1 CCDC93 OR2H1 SLC35A1 APAF1 OSTF1 DCPH1 TP53TG5 HUWE1 ZNF771 NR3C2 GABRA6 ZC3H11A TCEAL9 PSD3 PAX8 CBFA2T2 PAX4 CCL1 MCCC2 CLEC4M NECTIN1 PTPN4 MESP2 GFRA4 SETD5 RARA PCIF1 SBK1 EIF4E2 PDGFB INTS13 KCNH6 FXR2 CASP1 TOM1 TSGA13 PIK3CG OR2C1 ZBTB2 SVEP1 PHTF2 DNAH3 ICAM4 TACC2 GTSF1L GJA10 ATG13 REEP2 ARMCX1 RBBP7 CRYGD RPL22 GPSM3 PTTG1 C11orf16 ICAM5 ATP2A2 CEP43 CPLANE2 OMG MPPE1 DNASE1 AKAP8L GCM1 QTMAN RIMS3 FBP1 FERMT3 IKZF1 C19orf25 CASQ2 PVR HMGCLL1 ZNF208 RNF7 HSPA6 ALOX5 INPP4A CDH11 DMAC2L CACNA1G UPF3B PDLIM7 AQP3 HTR4 SPPL2C PIK3R3 SLC17A4 PTPA

Column: 41419_2023_5788_MOESM3_ESM.txt--Unnamed_361
Caption: on five independent GBM expression datasets for all the human TFs [33] (Supplementary Table **S2**)  Supplementary Table S2
Genes (345): NPAT THAP10 S100A7 CD151 RIPOR1 ZNF248 PRSS36 MED28 FUCA1 MLXIPL CSMD2 HMX1 AP5Z1 C1orf116 CYP2W1 CACNA1G CYP46A1 ENTPD6 DCUN1D5 NRAP PRPF18 VPS28 TMEM203 HBE1 RNF144A TMEM234 PADI4 SPATA31H1 TP53TG5 C2orf81 LONP1 CYP2C9 STXBP1 TSPAN9 SOCS6 SPN DLG5 MYBPC2 PTMS MMUT MED26 CDX1 TFR2 GJA8 KRT18 CD37 KANSL1L MTRES1 DESI2 SERPING1 RAE1 TRPC1 TRIP6 PUM2 TPSAB1 FGF10 SPEM2 UPK2 HTR1E PTPRCAP ALG9 ETS1 KCNJ1 MYO1G MACROD1 KRT81 GBP2 UPP1 MEIG1 MRPS35 EPN3 COL4A6 CALR EVI5 GFOD1 CYTH3 TNFRSF1B SERPINA1 PLEKHH3 UGGT2 TBXA2R DAB1 ARSD RTCA SMYD1 PALD1 SEMA6C CRABP2 DOT1L DAZAP2 TFDP2 MGARP QTGAL GSE1 TFDP3 SNRPD1 GALNTL5 SLC34A3 STXBP3 PDE12 DNM2 TSACC LARGE2 KIDINS220 TGS1 ERMP1 KCNAB1 CCL22 OTUD7B TNK2 HNRNPA2B1 LRRC75B OR2F1 CEACAM1 SLC22A8 LILRA4 SYBU MIXL1 DOP1A MAGEB4 POMC TLE5 C3orf22 RHBG TNNC2 ITGA9 MPDU1 GDF2 PHF21A BLZF1 WDR3 IL3RA MYBPH KCNG4 SH3GLB2 ACAT2 CLCN7 FAM221B APEX1 DDX46 MECOM TSSK6 AP2S1 ICOSLG SPSB2 KDM4B CEACAM6 OLIG2 KRT34 UBA1 PLEKHB1 GART NXT2 TSKS ISLR KIFC1 S100P MSH4 RPS10 AGO3 PHYHIP ETV1 APC2 SORCS1 MAPK15 PRODH2 FGG ADAM15 PGK2 CASR RHOD CPZ CD53 RPS24 B3GALT2 VIPR2 CRISP1 ORC5 KPNA6 RAET1E GTSF1L FGFR4 ACIN1 AKIRIN1 ADGRB3 DPEP3 KISS1R SCUBE1 GLT8D2 RAB40A BMP7 ZNF84 FLT4 INPP5J MALL TBC1D5 DSCAML1 NTHL1 E2F1 UNC13C TSGA13 CD84 TAOK2 DLEC1 IL17B RHBDD3 KRT3 PIGK THBS4 CAST LGALS13 CCL18 CRYAA DTX3 ITPRIP MUC3B SERPINA7 ELP1 CD209 IL36A CD33 GJA4 KRT4 PGLYRP1 CFAP97 TCF3 NOL12 KRT83 APOBEC3F KLHL40 NDRG2 RNF114 TRIM29 NIBAN1 KIR2DL4 TBX21 TRIM55 SFPQ AGTR2 EXOC3L2 LRCH2 PLEKHA4 TRPM8 GPR87 PAX7 UNC93A SFTPB B3GNT3 IFNW1 SHD SLC22A17 MST1R IL2RB ZNF215 RASGRP2 CD79A HOOK2 ADGRG3 PTPRD BGLAP RCE1 IGFBP6 NOP53 SP110 MRPL37 AAMP CACNA1D SMARCA2 HIF1A LRTM2 CUBN AXIN2 SEC61A1 NRXN2 PACC1 NSF SMOC1 RNASEH2C GNL3 ZNF143 RPL30 SYMPK CUX1 SREBF2 CLTCL1 C20orf173 ENOSF1 GPA33 PIWIL2 FAAH TSFM TSNARE1 RAC1 ZNF57 ACOX3 SARM1 CAVIN1 RASSF5 TFF2 PAX1 DCST2 ADA SP140L HTR7 CDHR1 PPOX PNMA3 TSPAN2 PRX GBA3 ADAM22 IQCF1 MOB1B DNA2 ZDHHC22 PJA1 CHSY1 SCN10A USP21 RBBP9 MINK1 RECQL PPP2R5B MARS2 GAPDH STIM2 VCF2 CSF3 SUSD6 TMPRSS5 SBF1 NECAB2 SLA2 LECT2 SSR1 SH3BP1 SLC4A1 SCAPER SLC61A1 ZMIZ1 SIRT1 RPL28 STS FGFBP1 NOD1

Column: 41419_2023_5788_MOESM3_ESM.txt--Unnamed_362
Caption: on five independent GBM expression datasets for all the human TFs [33] (Supplementary Table **S2**)  Supplementary Table S2
Genes (340): CER1 LDHB MAP3K6 MGARP CABP2 WFDC8 CRHR1 FOXP3 TDP1 WDCP LAMP3 SH3BGRL2 KRT37 IL13 ZFP42 SCN3A CFAP251 EPHA1 UBE3B OR7C2 AP4M1 LEAP2 CUEDC1 GPR65 CEP104 NSF IQCF3 PPP1R2C DRC1 RIMS3 PEF1 OPA1 HTR2A COQ5 NUCB1 GLP2R SSX1 KRT32 CCDC117 ACVR1B FAM53A STAT3 SAFB2 SRRM1 NECTIN1 OR2J2 RHOD MTA2 PLEKHF2 CTSG MSL1 NKX2-8 NCR1 BMP5 LRRC4 RNF213 RBM47 TUFT1 PDP2 ZNF711 CACNG2 ITIH1 COPS2 G6PC1 NCF2 ZNF222 CHDH CEP83 COL14A1 PILRA SLC25A37 USP6 ZBTB37 GPD2 NR2E3 DNAH11 MYBPH MTMR3 GPR143 DEFB121 CD79B ARHGAP6 PIGR TMBIM1 NAP1L2 B3GNT4 PPIG SPRR3 H2AC18 PCM1 RIPOR3 MRPS35 GRIN1 SHB TXNDC2 TMEM131L FAM117B CFLAR CLEC10A ZP1 PRR14 SNX17 NIF3L1 MVP UPK1A PDK2 CDK17 SGCD PRKAA1 DUOXA1 BCAN FSAF1 CYP2F1 DPT BEST2 GRIK3 GTPBP1 SBNO2 GOPC PSD PRF1 MRPS31 CD58 NABP2 DCUN1D5 GPX2 CYP2D6 ATP6V0A4 ARHGAP28 GAPDHS GABRB2 MAFK COMMD3 MYO18B PRRX2 PCYT2 SCAF1 KCNN2 PRKCZ C1QC PDE4B TOB1 ERN1 TSC22D1 PRMT2IP CAPN11 SERPINB4 PAQR6 RPL37A PRR5 ACTN3 SHANK1 PDPK1 LAMA5 SS18 NGF FZD1 CASP10 RIN1 SAMSN1 FLAD1 IFITM3 PHLPP2 ACRV1 PTGER3 NUPR1 PNMA1 GFRA2 LARGE1 RGS14 MDM2 BDNF CFAP410 NT5C SYDE1 FAM89B WDR25 SULT1C4 KRT6B TEK RTBDN SYT5 HYAL4 ETV3 NGB LHX3 GNAS RAB3B IFITM1 PTCD3 RPL38 KHDRBS2 MED16 PELP1 MAX UBXN1 HMGN4 GPBP1 SLC5A8 ITGB6 CRTC2 CD200R1 MYL4 KLHDC7A SLC25A21 VCL KCNK15 TNFAIP8 TIAM1 MAN1A2 RBM5 DKK4 GTF2F1 ZNF101 SPAST CALML3 KIAA1586 DOCK8 TANC1 DCLK3 IL5RA FGL1 CCL24 LSM8 OBSCN ATAT1 FGFR4 SGCG HSPA14 SERPINA3 PHLDA1 ASIC2 ADAM20 CHKA FOXO3 GLYAT P2RY11 TRMT10A DNHD1 MATR3 PSPN PDP1 DNM2 TAOK3 SNRPE RCE1 ZNF324B FRMPD1 FOXE3 ZNF571 PRKAB2 CELA3B COX10 EIF5A KRT86 ADGRG3 SLC49A3 SERPINB13 TNFRSF13B ARFGEF3 GCG SSX3 TNFAIP3 TRIM25 ZFX SMARCE1 TBXAS1 ATAD5 MAP3K4 SH3GL2 EIF4G2 MYO7B PRSS1 PAX8 TNFRSF1A PSRC1 GAL3ST1 MOV10L1 LTBP2 SNCG KLF14 VASP PDZD4 DNAAF8 NTF3 PYY GPR137C JSRP1 EEF1A1 DDX51 TAF10 TSNARE1 SOX21 SPATA2 SIAH1 CD9 DNAH3 ANO4 STKLD1 TTC31 ZNF317 TBX6 AGXT ADAM22 CCDC3 HOXD3 PARG PPP1R12B H2BC11 SIRPD CIDEA CDHR5 DCLRE1A CCL11 LCN1 PLEKHN1 NAPSA RARA STRBP GSTA4 MUL1 CAPZA1 MTNAP1 SMYD1 AASS TRAF4 CASKIN1 FUCA2 TSSK2 IKBKE TPP1 TP53I3 DIPK1C CYP51A1 SIT1 MIER2 DEGS1 VRK1 KCNK4 ASB12

Column: 41419_2023_5788_MOESM3_ESM.txt--Unnamed_363
Caption: on five independent GBM expression datasets for all the human TFs [33] (Supplementary Table **S2**)  Supplementary Table S2
Genes (335): CIAO1 CD7 MEX3C DUX1 SYTL4 C1S SIGLEC7 HNRNPA1 MVK HSPA13 ANP32E SLC23A3 IVD TSSK2 ATP2A3 BCL7C TSC1 EDEM1 RASGRP3 ZNF142 RAB11FIP1 CENPT UFL1 DPF2 LAMB3 MAP2K7 ACTL6B MCOLN3 PVR MAP4K1 TRAPPC1 CD1E NOS1 CDK8 RAB3A NBPF3 NECAB2 TP53AIP1 NPC1L1 MT1E MPO NOSIP GPNMB XAB2 TLX3 TMEM209 ADRA2C ABCC5 HMMR HEYL C10orf62 L1CAM GPR173 NLRP12 PAK5 SPRY4 CCL22 IL27RA ABCF3 PTPN2 FOXE1 RAD54B COMP RBSN JPH4 PLCH2 XPO1 CTIF INHBC LIPG FZD7 SNAPC3 IRS4 ALPG MUC3A PBOV1 RMND5A MDC1 ZKSCAN2 SH3BP5L LRRC56 ADAMTS15 CHTOP MANEAL FAM3D CDX4 FLOT1 GLT8D2 CNFN DRG2 KCNH6 PAK3 DPP4 MUCL3 SLC16A3 CACNA2D2 RANBP1 PRB3 RARB TEAD4 RAPGEF5 SCN2B ACTR8 GLRX3 NPB NAP1L2 JPH3 SCN10A AMH TACR1 TRPM3 DDX55 NRG1 KRT17 CHCHD7 ITIH3 CAT GCFC2 ARNT2 SMARCD2 USP1 VPS13A VASP FOXI1 NCAPH2 ANKAR ACSM3 NAALADL1 KAT6A CABP4 SDK2 NEUROG3 GPX5 ADCY1 SPATA16 GDF10 TMCO1 KNOP1 BET1 TGM1 EPHA1 KCTD16 ADRA2B CXCR4 COBL AICDA KRT4 JAK3 VAX2 IL22RA1 SLC22A8 MMP15 GAR1 PITPNM1 TCEA1 HIF1AN RAB3IL1 PIK3R5 DNAJC6 OSER1 MKRN1 COXFA4 NT5C3A PCM1 GAB4 WDR1 OR2J3 BOP1 CHCHD3 DAZAP2 HERC4 PURA IER3 CST11 KRTAP5-9 TRPV1 SLC39A4 PRL DHX34 CD8B TBX18 PRSS55 LIAS PAX9 BRIX1 RBFOX1 KIF21B VIM COX4I1 AGO3 GAL LPCAT4 IQCF2 LLPH GREB1 BUB1B LCN2 TCL1B FXYD2 NPR3 GSDMD HCK SMYD1 VAMP4 KAT2B MTHFR TLN2 HDAC5 LRRC43 ELOA2 ZNF446 IGDCC4 ZNF549 ZNF566 NAA35 TFEB FSCN3 PHF20 CYP3A4 SH2D1A YRDC KLK14 PLA2G6 LTBP2 LILRB4 RS1 GIT1 FUT7 ADAMTS2 NUP35 APOBEC3C LZTS1 CIDEB PDGFB VBP1 GDAP1L1 AGFG2 SAMD4B ENTREP3 CCT8 GPR137 ICOSLG MBIP CERT1 TEDC2 ZNF10 HS6ST1 RIPK4 TTN RAB27B KIF23 EVPL PNCK GLRA2 HTR2C BID CMA1 CPN1 KRT31 IPO13 GFRA3 CHEK1 SLC6A2 IL15RA PHYH NFKBIB ASH1L RBM8A OTUD7A PDIA4 TSNARE1 OSTF1 RNLS PHTF2 RPLP2 SLC6A6 SHANK2 LRCH4 P2RX2 TASOR FTL INPP5K BTF3L4 CNTNAP4 MYH13 PARVG OGFR GLRX MTMR8 CD276 KLHDC2 CSN2 PLXDC2 CTDSPL2 RB1CC1 MYO18B POLR2A EIF3L BEX1 PSORS1C1 RANBP3 ZFP37 TRIM56 B3GNT9 OAT ZNF529 MSR1 KDM3A DMRTB1 SDC3 DNAH11 FLII FZD2 SNX4 GML EPS8L3 ZNF180 GNGT2 IFITM2 DIP2B NT5C1A DPYS B3GNT4 SPN FRMPD1 SSBP3 P3H2 GNAQ SPATA3 HNRNPC TMEM207 GUCA2B MVP MFSD1 UPK1B

Column: 41419_2023_5788_MOESM3_ESM.txt--Unnamed_364
Caption: on five independent GBM expression datasets for all the human TFs [33] (Supplementary Table **S2**)  Supplementary Table S2
Genes (343): PPCS GPR137 NELFA DACT1 ITSN2 ZNF253 CENPT SCAMP5 SCN8A TAFA2 BNIP2 GPR173 EWSR1 SPTAN1 FASTK ITCH C8orf76 TMPRSS13 RARS2 RBPJ CCDC57 BTNL9 GJA8 KITLG HBE1 SLC22A12 XAB2 PCDHA6 CALML5 FYCO1 ANKAR THPO KIAA1755 IQSEC2 NAB1 CAPG SCAF1 FOXD3 PLEKHA8 TM9SF4 RECK PTGIR AGPAT2 BEND5 PTCD2 SNAP25 OLFML3 SLC5A5 ZZEF1 LRCH2 SCGB2A1 TTC39A RER1 FLNC USP8 KIAA0319 CLSTN3 SNAI3 ITM2B PRDX2 KCNA10 PIK3C2B TNPO2 C8orf74 LAPTM5 TRAPPC8 PSG9 CTTNBP2 PEG10 PML PARP9 LMTK2 ZNF74 ZNF223 PAK1 SFXN5 CXCL16 ZBTB22 BSN AMELX GPLD1 PMEL PDHA2 PHF10 HNRNPH3 VGLL1 ICE2 AKAP7 MYRF LIPE WNT1 STX19 FGF18 GRSF1 SYNJ2 LECT2 CAVIN2 PELO FOXO4 ZNF14 NAP1L3 TGFBI DNAH17 ST6GALNAC4 PCDHB14 ORMDL1 SUN1 DEFB123 PRDM14 SERPING1 PAX7 COMT SEC24C BCHE HNRNPD GP1BA SNAP91 PDLIM1 SYNPO2L RASGRF1 GNAT1 PIP5K1B C5AR2 SCHIP1 SLC6A4 MAPK8IP2 MELTF HAVCR2 ARMCX3 MYO9B C1orf174 NDRG3 TRPV1 PLEKHG4B TRMT2A CASKIN1 ZHX3 ONECUT3 SLURP1 MKNK1 PLEKHO2 C22orf23 KHK PIK3R2 FAAP100 DNAJC6 PNLIPRP2 REV3L NHERF4 CUTC LAD1 FNDC8 PTPRT TBC1D22A CPN2 ARHGEF16 AP5M1 GAL3ST4 PEX11G ASB1 CA3 CDC25C FAM219B RBMX2 MAP3K13 APBA3 IGL MTNR1B COIL VIPAS39 DHX29 SLC45A2 NPR2 MED25 TNFSF13 PLEKHG1 PRSS55 GPX5 FLT4 GLB1 KCND3 CASS4 ABAT ARMC9 MYO19 ITGBL1 DIRAS2 PSMD10 GORAB MCOLN1 ALOXE3 ELFN2 SLK SLC28A3 GRHL2 DYRK1A C10orf62 KCNMB4 PRSS22 ADAD2 KRCC1 GUCY2D PRR14L AMOTL2 SOS2 CBARP RBM15 ATP2C1 TYMP ZNF184 SYN3 ITGB7 RUFY2 KCNG3 MS4A6A DNER TMEM127 BCL2L10 CCDC33 RBBP4 RAB3IL1 C16orf86 SSMEM1 NEIL1 SAG BICDL1 USP2 KRT6B RABGGTB RENBP IL3RA RAB11FIP3 RAB3D NPLOC4 ICAM3 PITPNM3 GPR160 ARHGAP4 SAP30BP BLTP2 SPX TSPY1 CNBD2 ZNF358 PYM1 KANSL2 CARMIL2 SOX6 TYW5 FZR1 GABRB3 MROH2B MYBPC3 RBM26 SAFB IVL GARIN3 FAM168B YES1 SLC6A6 TCL1A NEFM HNRNPDL MAT1A BAZ1A NUDCD1 TRIM21 FUT6 HDGFL3 PAX8 EED CDC14A TSHZ1 BMI1 TWF2 AQP3 ETS1 ZCCHC14 CHAD DSTYK LPAR1 RPS3 GDNF AGR2 SH3BP1 HBZ CACNA1I PPP2R5E BCL10 P4HB GNMT CXorf58 VENTX WIZ COA8 HLA-DOA ZAP70 MSL2 STX10 ALOX5AP RASAL1 RBM19 ZFP42 OR2S2 PCM1 RPL19 AIFM2 GAS1 SEMA6C RASGEF1B BTF3 ABCD3 ADAMTSL1 PSMC3IP SMIM3 ATP6V0E1 TRIM7 KSR1 L1TD1 MT1G N4BP2L2 DRD5 IL20 ATIC ORAI1 FGF3 IL17RE CBY2 ZNF646 URM1 NEK6 ADAM20 VKORC1 CAVIN1 TBC1D5 TGM1 YPEL1 ITPKC GINS2 KLHL31 LYZL4 ZMYM2 IPO13

Column: 41419_2023_5788_MOESM3_ESM.txt--Unnamed_365
Caption: on five independent GBM expression datasets for all the human TFs [33] (Supplementary Table **S2**)  Supplementary Table S2
Genes (342): CRYBA1 PDE4A TBP SYDE1 OPRL1 SSPN DCLRE1A DNAJC4 KIF1A ZNF574 PPM1G CYP1A2 GALNT8 MCHR2 CD74 ASIP RGR AFAP1 NKX2-8 ARHGAP5 SAMD10 RASSF7 RUNDC3B LAD1 KIAA1549 PRR14L ACBD4 TNFRSF25 TMEM60 KCNC2 RASAL1 COX6B2 TTLL10 POU5F1B PJA1 JAK3 GRIN1 RTL9 C8orf74 SRI KLHL1 POMC WT1 ZNF248 KRT83 AGER GRK1 KLHL6 NTRK1 RAD51 TAF1L COL16A1 ACAA1 P2RX6 GP2 ZBED4 ZNF189 ADAM28 ATP2B3 SPMAP2 SLC28A3 LHX9 CCDC22 ZNF473 ZNF335 CFI CD63 MED17 HTR1A SLC17A4 ADH1B ERN2 CAPN3 PLXDC2 ZNF445 ZNF550 MLXIPL NDUFB8 TSN DLEC1 RBM45 GJB3 FUS RBP2 TIGD3 ZNF614 KLHL25 CTSW MAP4K2 GIPR SFI1 TBKBP1 SIRT5 KHDC3L ZNF623 ABCG5 H1-3 ZNF200 CRYGC MYH2 TMC6 GLP2R PDLIM5 MMP20 HEXIM1 MT1G TCEAL1 HSPA12B ASCC1 SPOPL FADD THRAP3 ZNF182 NIPA2 OSM DSC3 WDR59 BAG2 KRI1 SOX11 BIN1 TRIM51 CDHR2 IGL CRISPLD1 VWA7 NUP93 CDC14A LDLR LAPTM5 COIL CAPN9 TMED2 CDC42EP2 SNX7 CIMAP2 LYPLA2 CLCN4 GRM2 IER3 SYT17 ZMYM6 CYLC1 STAT1 YJU2B CLIC2 ISYNA1 ZNF224 TREML2 LRP2BP PDPN SPRR2G COX6A2 PLIN2 ADAP2 ZDHHC18 NAPG THRA SMC6 SS18 PAIP1 DSE FGFBP1 POLR3K ZFC3H1 MGAT5 TEKT5 WNT3 GPATCH3 G3BP2 DPYS HS3ST4 ASB10 IL4 TSGA10IP ADAMTSL2 PXN ARHGAP30 COA8 CDH3 BAGE PRG2 RAB42 PRODH2 SLC16A8 CRHBP ASIC3 TRAPPC3 FSTL4 NXPH3 C1R REPIN1 RNASE7 MESP2 PC CCKAR NEK10 FLOT1 LY86 UGDH PCSK5 ATP2A1 TMEM45A OR2H2 STAM NECTIN1 FERMT2 RAI1 PSPN EIF3L CRCT1 S100A7 TRIP10 KLC3 TMEM260 NRIP1 GAL3ST2 RFTN2 ZNF589 P2RX2 MGAT2 PIAS4 NEFH TYR MTMR8 LENEP HDC SFTPC KLF6 PFKFB1 TGFBR2 TREML1 PCDHB10 PLEKHA1 SNIP1 NUP50 UGCG GRIK3 PCDHB1 HMGB3 PELI3 PRPSAP2 PLA2G10 CREM SLC24A2 TMEM270 ADTRP SH2D1A TYRO3 MFSD1 FNBP1L TRIM11 CD22 POU5F2 HID1 DSCAML1 RAX ELMO2 DGKB MIS18BP1 SFSWAP RSRC1 MAPK14 CNPY4 SYNCRIP SPATA20 SRPX2 MACF1 KLHL22 WNT8B TTC13 SNAPC3 AGRP S100A11 SUSD4 MBD3 INS HSPBP1 LCN8 KEAP1 RTL3 TRADD MUC2 SIX6 PRKRIP1 ZNF45 RPS6KB2 ZFP37 MEPCE FAM153A RANBP17 SACK1A TMEM109 EHBP1 LCK RNASET2 RSAD1 ANKFY1 C10orf67 GFRA4 NAPB TFR2 FXR2 GLP1R ABCB11 CUX1 EIF2S2 CTRB2 HNF4A CDKN2B NKX1-1 TRIM7 STIP1 RBBP9 GIP XPO7 MYH10 WNT10B ACACA ZNF22 DDN GRHL1 TIMP1 TMEFF2 PHYHIPL CLEC4A DNAH3 RPS6KB1 CA1 FOLR3 B4GALT6 ICE2 PKP1 SERPINA10 CAPN1 EIF2AK2 OR52A1 MIXL1 BAD ENC1 VAC14 CALCOCO2

Column: 41419_2023_5788_MOESM3_ESM.txt--Unnamed_366
Caption: on five independent GBM expression datasets for all the human TFs [33] (Supplementary Table **S2**)  Supplementary Table S2
Genes (328): PKP3 ARHGEF39 PFKM NWD2 POLR3G TGM4 SVOP RGR PNO1 DIABLO TBX1 NGB H2AC15 SKAP1 PRR14 CHSY1 BECN1 LCN1 GOLPH3L SNRPA ANKRD13A KLHDC10 ALAS2 DNAAF1 CXCL5 VPS4B PLCG1 SLA DNAI4 CCDC13 AIM2 KCNAB3 TYR AHCYL1 LIX1 PTK6 PIK3C2G H4C7 TNMD SOCS3 TMEM40 SQOR C1orf21 CACNG2 BICDL1 EIF3A DPP4 MOS CDH15 SMIM3 NUMB TSGA10IP ZNF30 PTOV1 PHF20 SNX14 BEND3 HIRA AP4B1 CLPP FAM3A TMEM109 DLG4 RBFA RPS20 POU5F2 RBMY1E SLC34A3 RANBP3 TIAL1 KCNK3 GRAP2 AFG2B PXDN LAG3 DOCK6 SLC7A1 RASSF7 NECAB3 DENND1A ESRP2 CDK13 CD81 CDON GPR15 PKDREJ SERPINB3 FHDC1 ZNF112 KLHL11 ASCL1 TNN NFYB SNX15 RBM26 RPAP2 RAB3D DDX11 KLK14 ZMYM1 LAMA5 CLCA1 LIPE SLC2A9 POMGNT1 CRYBA2 HIPK3 TRIM5 ALX3 CBARP MC1R ADRB3 GPR143 ASB12 OR5I1 PHYKPL AMH FMR1 IFT140 RHO LECT2 ATL1 ACTL6B FOXA2 WNT10B KRT86 KDM3A SRSF6 GNG7 RUNX1 HDGFL1 CDT1 NCAPH2 FAM193A CCDC186 CLSTN3 FCN1 PGAP1 MIA3 ABO ZBTB37 NIFK ICAM3 CCDC102B WNT2 RAB34 MAGIX RAPSN ARHGAP1 LRP12 TLR1 RPL5 LUC7L TGM3 KCNE2 GPC3 SSTR3 ZMYND10 SLAMF7 CYFIP1 ZNF821 TACSTD2 CFDP1 PRR30 LILRB2 WDR48 WFDC13 DRD1 SERPINB6 MIOX NOP53 GABBR1 ACACA GOT1L1 PRB1 NOL12 LGR5 TOPORS TBX5 C2CD5 SP4 MAPK12 LARGE1 PDE11A PRMT2 DCHS1 DNAL1 ECRG4 ITGA2B ZDHHC21 TMEM190 ST8SIA4 PDE8A SRGAP1 SS18 VNN1 SYNJ2 ALDOB FBXL12 TMEM67 LRCH1 PCDH17 ESPL1 ASB11 TJAP1 ZEB1 TSSK2 RIMS4 RFC1 MYL11 PLAUR MUSK GPR12 FSCN2 OR7A5 AMER3 ARHGEF6 AGXT EGFL7 GNG11 NELL2 LCOR RBBP8 COL26A1 PRR35 CCDC33 SLC23A2 ZNF3 MUC3B RRP12 SLC15A4 LYPD6B PYY IRF5 ROS1 PFAS NIP7 AGPAT5 DSG3 GJA10 GRM2 WNT1 CLN3 ELSPBP1 BAX TGFB1I1 PSME3IP1 STH CES2 SERPINA6 DGKZ AIPL1 POLR2A MYL1 TMEM182 EPN3 ATP2A2 HM13 TRAPPC11 DENND2D GRIP1 ALG12 KLF15 JDP2 F2 SEMA7A TUBGCP4 CYP2A6 ATP6V0E1 TNFRSF11A SLC6A4 TNNI3K C2orf72 KLK3 SURF1 CD6 EFHD2 RICTOR SNX17 ANKRD50 TEX10 PCED1B PDHB SLC6A17 ZNF107 CST8 STK11 PDGFRA RAB11FIP3 RET ITGA10 CDC34 NCOR2 ARFGAP1 CLIC3 AGXT2 CREB3L1 PCDHA10 KCNH4 FKBP8 RAB33A JPT1 ARID2 CACNA1E CNGB1 CCND2 GPR27 NAAA FAM114A1 PRODH GMIP PPP1R1A BRI3 RIPPLY2 ZNF10 DNAJC16 ZNF418 HRH3 C22orf31 SF3B1 FAM178B CAST IL4 TMEM59L ZNF282 LARS1 HSP90B1 ATP8B1

Column: 41419_2023_5788_MOESM3_ESM.txt--Unnamed_367
Caption: on five independent GBM expression datasets for all the human TFs [33] (Supplementary Table **S2**)  Supplementary Table S2
Genes (332): CCNL2 LZTFL1 FUT2 TMEM94 MYO7A RBM6 NEUROD6 BICDL2 PAICS ADCY1 OR7C2 CYP17A1 DEPDC1 RNF24 ADM2 ASB12 KMO TFF2 NRGN KLF7 KIAA1586 GPR158 AVP RRM1 GAREM2 CACNA1I NYX RLF RBM19 SBF1 UPK2 GNMT JAK3 SBK1 KRT81 SS18 SLC22A23 CIB1 RHOA RPL15 VPS11 ONECUT2 LAS1L HSPB9 RHPN2 WNT8B AMPD3 SCD NIN POMT2 PAPSS2 ZWILCH SLC7A7 CACNB1 TNNI1 RAB23 GPC4 LEFTY1 FOXN4 SLC25A27 ADD1 TAF6L PTMS SLC61A1 APOD PPIL2 GBA3 UBAP2 GPRASP3 GOSR1 CASP6 VWA7 LAD1 DUOX1 CRYBB2 KCNN2 YWHAH KCNK5 PTPN5 GPLD1 CSNK1G1 JMJD4 PIP5K1A RARG SURF4 MELTF LHX3 PDS5A PAX8 FAAH2 CFAP100 MPO B3GALNT1 DOT1L DDC SPMIP5 PUM1 SUMF1 SLC10A2 NRSN1 RRN3 ISOC2 KNTC1 SLC75A1 APOA1 MAPK4 MAGEC3 CBX1 NAA50 TMEM88 TBC1D9 SPNS1 APOBEC3G DEGS1 GSPT1 PLA2G12B CBFA2T2 AGBL4 CCKAR ANKRD1 TMPRSS2 CCNH CD33 THOP1 TRPC4AP DAPK1 TANK TET3 SEC23B RASGRF1 LDAH SPATA31G1 ZKSCAN3 GABRB3 PNRC1 CAMK2G CYP2A6 HIPK4 MYH8 ZNF556 NAE1 CCDC85B PANK2 MAP2K7 CD58 DHDDS UTP23 TM4SF5 UBE4B ANKRD11 EVA1B NTRK1 MAP1S FAM110B DISC1 KCNK13 ITGB3 ODR4 IGF2BP1 NENF ARK2N PLAC8 GLS SIAH1 INSM1 VN1R2 CCNP SNN H1-0 ADGRG1 ITIH1 PPP1R13B GJA10 PHOX2A STK25 RDH16 ALS2CL MECOM PPP2R3A GJB5 SCAF8 P4HTM ELAVL4 KRT9 TCF7L2 PI4K2A GNAQ SPIRE2 LCN1 NAT8 CAV3 KLK5 ESR2 LYG2 RAB24 EPS8L1 PRPF40A RBMS1 GPATCH3 HECTD3 CXXC1 GRM1 NECTIN1 CD3D SLC11A1 ATG10 GLUD2 LILRA6 PPIL1 EVC BRD7 CANX MUC5B GTF2A1 MRPS10 RPS6KB1 PHIP CNOT6 ENC1 ARHGAP31 LENEP VGLL1 KISS1 SMPD3 PDIA4 HAPLN2 RWDD1 POLE2 PTBP3 CRNN C4BPB IL17B CLCC1 TM4SF4 NAGPA NPR1 NCR1 ZNF507 TLR2 USP3 CYP2E1 CST8 CPA1 KPNA6 FOXC2 TNS4 PDE4C MAN1A1 FAM222B PTH2 IL22RA1 CYTH1 MSL1 CAMKK2 NSF H2AX CUL4B RAB17 NRG1 SMTNL1 SLC28A1 RND3 DISP3 TTLL10 FERD3L CCDC82 VBP1 CD9 PTCH1 MIX23 EHBP1L1 IL1B COL4A2 PADI1 IGSF10 SCNN1G GPR135 RALBP1 MTSS2 GPX1 AP1M2 UBE2G2 MAU2 UTP3 PEPD DTNB NR6A1 DUSP22 NTSR2 PLK1 TCEA2 BACE2 ODF2 IL34 SLC7A13 NTAN1 CREBBP ADPRHL1 SLC6A15 MYH14 TIGD7 CEP76 PDE6A TGM1 GNS CEP170 PLAC1 RAB27A ANO2 LILRB1 ZNF229 LIMK1 ZNF672 ZNF518A SOX9 GP6 METTL13 BCAS1 GATA5 ZNF182 CDKL5 MSN ASB16 PTPN21 CLVS2 FERMT3 ORC4 RAB3GAP1 FLT4 NXN ABCD1 CD81

Column: 41419_2023_5788_MOESM3_ESM.txt--Unnamed_368
Caption: on five independent GBM expression datasets for all the human TFs [33] (Supplementary Table **S2**)  Supplementary Table S2
Genes (337): RNASEH2C ANKRD23 SH3GLB1 NUP98 ASB11 STRN4 HOXD3 SUMF2 ADAM10 TMEM63A GLB1 SNRPE CDC25B MAGI1 PLXNB1 CRY2 ARID1B HSD17B6 NSF ZNF467 RELL2 PGLYRP1 LDLR HEY1 PDLIM4 TNFAIP3 INSM2 ZNF425 SRL RIMS2 BMP2 KCNA1 SPTBN4 APOBEC3C MYH11 GNL1 RPS24 THRSP HAT1 PTPN21 SLC22A11 MTHFD2L ELK3 GRM2 NAXD ZXDB SCAF1 NFIB DNAJB11 ASPA TM9SF1 NOXRED1 PRSS22 ZNF302 SP140 PCIF1 PDGFB CLCN7 HCN2 LMTK3 HBQ1 TOP3A L2HGDH NCOR2 CACNA2D2 PRSS36 ARMCX1 COPB1 GGA1 KLHL36 CACNA1G EZH1 TMEM40 EID1 GCNT3 KRT37 CBARP TENT4A OSM ELF3 CFAP299 OSBP2 LRRTM4 SFTPC ALKBH5 MEPE FFAR3 AVPR1A ZMYM2 TNIP1 DDRGK1 ARMC7 TSC22D2 MYO19 SMIM11 FUT9 NCR2 PATE1 C14orf180 SIGLEC1 OOEP DCTN5 AMZ1 RAB36 TNK1 HTR7 CDK5R2 C21orf58 CTDSPL2 NCR3 SIRT3 CDHR5 PTER CEP76 PUM1 ARHGEF15 IFT74 RBM4B CST8 GINS1 R3HCC1L OR2C1 CEACAM5 DUOX2 ADGRD2 COL6A1 PLEKHG6 CNGB3 LIPC POLR1C RBM22 OLFML3 CYB5A FBXO34 TNS4 CYP27C1 NEXN TRIM50 DKK4 TOM1L2 CHMP2A CEP72 SNN WFDC8 FXR2 CD22 PARP11 ZNF233 MYO18B ATP5MC2 CTSD ADAMTS7 C6orf62 PCDHGA8 CASKIN1 LAMA3 LPIN1 UQCRC1 RAX DAP KIDINS220 POU3F1 TFAM RPF1 KLHL31 CAV2 CAPN7 RAP2B CYP17A1 CDH8 ERCC2 GPR143 ITPRID1 SLC39A1 CBY2 NCOA3 RAB34 ZC3H7B COL6A2 DEPDC1 CA9 AFF1 SEH1L MAPK8IP3 DNAJB13 SFTPB WDR55 HROB BABAM1 KCNJ5 PCP4 CEP70 SSH3 DENND2D HSDL2 TOR1B ESR1 VGLL4 IGFL2 CSMD3 EFNA3 ABCC10 KMT5C ACOD1 GFRA4 FPR2 NR6A1 GPR4 GGA3 CADM3 CDC45 CARMIL2 RHOT2 CASP4 FATE1 MEAK7 GP2 WNT2 CA6 DLX4 DSC3 LARP7 SH2D1A ATG13 CXXC1 ENTPD1 FUT7 TFAP2D GYPE UBQLN2 C11orf86 MOB4 PCDHGC5 GATA5 CACNA2D4 PCLAF GAPVD1 HEATR6 ZNF230 RPS6KA4 MAOA GPR12 RAB3A IFNW1 FKRP CDKN2A OVOL2 CAV1 ZNF74 SMARCC2 ITIH3 SMPDL3A OR10C1 B3GNT5 PKLR CRYGA RNF40 LUZP4 FAU CASP2 FOXC1 ZNF397 TNFRSF17 ZDHHC11 PTPN18 FERMT1 ESRRG XYLB CLPS CAMSAP1 PPP2R2D ZSCAN21 YEATS4 IL24 GK2 SYNGR4 GJB3 FLNB WLS PDE6A MAP2K2 SBSPON SOD2 HDAC4 FILIP1L ALMS1 SNAP91 CIITA KIAA1614 TMEM145 NMRK2 SHANK1 FTCD ANAPC2 DEFB121 ARNT FBXL18 ROCK2 RAC2 DMWD GCN1 TM4SF4 JPH4 RDH8 SCGB1D1 LGI2 RANBP3 CHRNA2 BECN1 IGSF9 AKAP17A LRRC59 HES4 SLC25A10 MOSPD3 DOK2 BPIFB1 AKT1S1 HCRTR1 C17orf100 RPS20 USP49 F10 YLPM1 RPL37A PRDX6 MSN LRRC8D LARP1 HAVCR2 ZKSCAN7 RPS5 KCND2 LIPJ ZBTB6 NOL4L PPP2R2C
